Paper: PMC4349432
Source: Rummagene, which extracts columns of genes from supplementary tables. Genes are given as human symbols even where the study used another organism, and not in the table's order.

Column: v1.xml-Table_4-Gene
Genes (7): RPL35 NDUFA3 APEX1 TSEN34 RPL4 POU5F1 AJUBA
